Paper: PMC8419915 (part 2 of 2)
Gene lists read by software from the paper's tables and supplementary files (Rummagene). Names were converted to human gene symbols, whatever the organism studied; row order is not kept.

Column: 12863_2021_984_MOESM2_ESM.xlsx-D14VSM1-Unnamed_1
Genes (825): TPM4, ST6GALNAC6, DNTTIP2, ENHO, PLXND1, SPRY3, SOAT1, SLC35F6, SECISBP2, CIRBP, DEPDC1, MST1, FKBP5, PCOLCE, ADAMTS9, TEKT1, PDK4, CCNB2, MYH7, KIF22, IGFBP3, PEG10, FAIM2, KCNN1, AGT, EIF4H, HSBP1L1, COL14A1, CREB5, PLIN2, SLC46A3, NPM1, RRAD, EIF3L, TRIM3, CAPZA2, PIEZO1, CAVIN4, ELL2, SMIM3, IGSF3, LPIN1, GSTK1, PI15, POLL, LUM, ACP2, MYH9, ASF1B, RRBP1, ST8SIA2, ALDH1A1, PNCK, PRKAG2, AZIN1, MRLN, CCDC80, RAB15, ANKRD34A, TNC, HJURP, DDX50, FOXO1, COL5A1, ADORA1, NT5M, CCND2, TUBGCP6, AKR1B1, REPS1, CA3, BAG2, HES2, ELOVL5, SUPT6H, AACS, NCOR2, EPHA5, FBXW7, MYH14, NCAM1, PSMC2, HOMER1, KCNH2, PPP2R3A, DPYSL3, PLIN1, ANAPC2, CACNA2D1, RGN, MDFI, RTN4, LGR4, MLLT6, H1-0, SAR1B, LRPAP1, ESPL1, PRKAB2, NRBF2, PRF1, GJA1, ITGB6, SLC15A4, FAM117A, TRIM47, CPT1B, SERHL2, ALAD, VIRMA, CAMK2A, VPS16, HACD1, KLC4, PANX2, MYL9, PMS2, KLHL31, KLHL23, SPIRE2, DUSP26, LDHA, KIF14, SLC7A8, SEL1L3, F2R, TMEM135, CDC25B, DMAP1, CDCA5, LMNB1, LRRC36, YIPF3, GINM1, ZNF648, CNIH1, SEMA3C, TTK, ART1, DAB2IP, TP53I11, SLC20A2, MR1, KIF18B, TTC38, ASPSCR1, EHD4, HDAC9, NRTN, LRIF1, ANGPTL4, SFXN5, FBXO32, RGSL1, PDGFD, CLK3, USP4, XRCC5, ECM2, CILP, TGFB1I1, PLBD2, COLGALT1, DUSP19, ARHGDIB, TNNC2, ABCB9, TTYH2, PCDH12, REEP6, VPS11, LLGL2, ABHD4, B3GNT9, E2F1, DDX28, EML1, GLI3, CCHCR1, ENO1, ADPRHL1, PITPNC1, FHIP2B, C1QTNF2, FRY, TLE1, PNRC1, FOXM1, MYL3, TMEM254, FBXL17, MARCKS, RPUSD4, DDI2, DOK3, HS1BP3, AFF1, PSMD3, HIVEP2, LRRC75A, GPATCH3, KIN, RAB11FIP5, CKMT2, PAG1, DZIP1, CAPN6, SYNE2, LXN, CD34, TANGO2, NOL3, UHRF1, DFFA, MYL5, CPQ, RCOR2, SRP68, GPR27, GABARAP, UNC5B, MSRA, CCDC9B, ITGB1BP2, GTPBP2, TTC7A, PPIL2, DLK1, RILPL1, NOS1, CD8A, SACK1H, ZNF469, TTC9, SELENOW, PDGFB, ARRDC3, DNAJC12, IVNS1ABP, TRARG1, WWP2, DYRK2, TMEM140, NAMPT, SOX18, GLB1, MSC, NMNAT2, GMPS, PLN, ALDH1A3, IKZF2, VASH2, FSCN1, CCNB1, USPL1, THY1, ARG2, E2F7, ATP9B, OGN, IQSEC1, UBE2C, LIPE, SYNGR1, SLC9A8, GGA1, MAPRE3, NCAPG, S100A11, CTDSPL, PCYOX1, MACROD1, MCM2, ZDHHC9, CALM3, PGK1, P2RY1, WDR81, NDC80, CNN1, G0S2, AGTRAP, MAN2A1, SGMS1, SCD, PLA2G4B, RBP1, TGM1, SNX8, SLC22A23, PODXL2, UBXN6, SYNPO2, CASQ1, CCSAP, RMI2, STARD10, MAPK8IP2, FDFT1, TK1, DBN1, NEK2, ME1, TGFB2, S1PR3, COL8A1, KIF11, ARL8B, SPC24, GALC, HADHB, GOSR1, NPR3, ITGA7, SLC25A29, ACACB, PDZD9, C2CD4D, NELL2, RORC, CARNS1, RXRG, KCTD15, TSPAN9, TMEM205, SEC24D, TNNT3, LAMA5, CKAP2, UCP3, RETREG1, KCTD16, OSBPL11, SMAD1, CDC42EP3, BPGM, COL17A1, CLSTN3, TCF19, MYOD1, NUDT22, HEYL, ASPH, SKIC2, PKIA, ART5, AP3S2, BNIP3, SRF, NVL, SESTD1, SEMA6C, MYOT, ASB12, IRX3, RADIL, TRIM55, MYL10, TBC1D1, STARD13, RGP1, PPFIBP2, RNF214, CASQ2, XKR5, NMRAL1, XAB2, APBB2, ADIPOQ, ADCY7, MYMK, KLF11, ANO1, ATP6V0B, TRIB1, RASSF10, GPD1, SLCO3A1, RASL10B, IL6R, MAFA, MIIP, GABARAPL1, ZNF227, PPP1R3D, TREX1, LAMB3, NKAPD1, CENPA, CFAP54, TSLIG3C, LOXL1, MOGAT1, PTGFRN, CLIC5, CCDC71L, GADL1, SMPX, INKA2, CTSD, COL6A2, GPI, LSP1, SLMAP, ABCF3, SQSTM1, COXFA4L2, DGKQ, SGMS2, COL1A2, CTSF, GPC1, PSMC3, HSF4, RFX2, TOP2A, ZNF579, ITIH3, UBE4A, ABCA5, CA14, IL21R, RASGEF1B, CAMKK1, ME3, KCP, LRRC66, PON2, PSME4, PWWP3B, PSMA7, MGP, PKNOX2, ZC3HC1, SLC25A34, EXTL3, VIPAS39, HACL2, CDK6, LIPT2, CEBPD, SCNN1A, KIFC1, VPS9D1, PRR11, DAPK2, ADSS1, FAM124B, ALDH1L2, CEP95, JPT1, SCN4B, POLR3C, PKDCC, DUSP10, STK33, NPHP1, SYPL2, STRADB, UGP2, ZNF789, CHST15, ACSL4, SLC1A4, ASPM, COG2, HLF, NFE2L1, TMEM86A, SLC25A33, CCDC174, RFC2, FRG1, UBASH3B, EIF4EBP1, C4BPA, C1QTNF6, KLHL22, RASSF2, CST6, MYLK4, TEDC1, SLC16A6, COMP, C15orf62, RABGEF1, AVPR2, TBX1, BBS5, PLEKHF1, MYOM1, EIF4E3, PLOD2, ANKRD66, TMEM145, BLTP3A, CTXN3, SEC24A, LIMK1, DHCR24, POR, ARMC12, PRPF6, E2F2, NANOS1, AIFM2, GADD45A, RFFL, TPPP, FAM78A, CYB5R4, KRI1, THRSP, DRG2, MPG, LPIN3, TSPAN3, POC1A, HNMT, TMEM132A, PTGR1, OLFML2B, ADIRF, FOXO3, CPZ, AFAP1L2, SYT7, EPHA7, RBKS, RET, CMTM3, MAN2C1, SPTAN1, HMOX2, PSTPIP2, NAGLU, SLC16A5, PSPH, GSE1, SYMPK, POLE, MTMR14, ACR, ALKBH4, ACTC1, SORL1, HDGFL2, HSD17B12, CPT1A, ABHD11, INSYN1, LMOD1, CRABP1, FBXO40, DUSP29, HDAC8, RARG, MAF, MYCBPAP, TNNT2, AGL, SACK1G, MRTFA, ABHD3, PPARGC1A, PSMC5, FSD1L, MTSS1, MYBPH, HABP2, CDT1, ADIPOR2, MBNL2, FADS3, MCAM, SLC48A1, PSMD2, NHSL2, CCDC69, SRARP, SKP2, MIGA2, ADAMTS17, C19orf12, SLC7A2, ANK1, ZNF385D, SOX8, COL15A1, PNP, TMEM201, MCM3, EXOC3, VASH1, SLC1A3, PKM, TIMP4, MEST, PRRT4, DPYSL5, FOXK1, FBXL4, CAMK2D, LOXL2, NSFL1C, FGF6, E2F8, EMILIN1, AK1, CAST, FITM2, PENK, CALCOCO1, GEMIN5, TMEM167B, VOPP1, NANS, SUPV3L1, GANC, APLNR, LETMD1, NT5E, WNT9A, HR, ACTB, TPM2, GLUL, DNAJB4, CHTF18, PRDX6, STON2, YIPF7, KLHL29, CREB3L1, CDC42EP2, SULF2, NFIX, FGFR4, GAREM2, DBP, NES, MYPN, STMN3, NECAB2, PTGES3L, GOLGA1, ZNF106, ACTA1, KCNC1, RGR, P4HB, FEM1C, EPDR1, CCDC158, EFCAB14, KCTD4, PLPP6, SERPINH1, SPIDR, VEZF1, CENPT, NFX1, SART1, CSPG5, B9D1, PC, MUSK, ZNF496, EXT1, TBC1D17, SLC4A4, BAHCC1, MTOR, FAM131C, XIRP2, WDR45, P4HA2, DIAPH3, LAMA4, SLC66A2, RAC2, YJU2B, WBP2, MAPK8IP1, ALDH3B2, SACK1D, CLPTM1, HGS, PSMA6, TM4SF18, IGF2R, COL1A1, SH3BGR, GZMB, DCTN2, ATF5, EHD1, PALLD, SLC37A4, CCNB3, HOXD8, TYMS, LIMA1, MVP, KIF15, FKBP10, KLHL36, PPM1J, APOD, CKAP4, ALDH1A2, PLXNA1, RHCG, CNKSR1, PHF19, USH1C, CD93, HOXD3, PDLIM7, SLPI, DRG1, CDCA3, MYOG, MICAL1, CACNG1, SLC67A1, SMYD1, FADS1, SYT12, AKAP12, RNFT2, OSBPL2, EGF, UAP1L1, GALNT15, MMP15, PLIN5, KIF20A, PVALB, PRXL2B, CCND1, MYBL2, TEP1, RMC1, NPC2, TROAP, LRRC2, TGFB3, RND3, PMF1, COPG2, CHKB, MLEC, VCL, LRRC38, ACSL1, SLC6A6, NIPSNAP3B, DDX20, PNPLA2, GPCPD1, FHOD3, PLCD1, PYCR1, PRR32, DGKD, IQGAP3, SNX29, GRIP2, HAPLN4, CCDC107, LAYN, RND2, EXTL1, CDKN2C, SERPINF1, MSS51, MTUS2, APLN, PSAT1, KBTBD12, ST8SIA5, DLL1, PCLAF, VILL, TNFRSF19, PPARD, CDH11, ACOT7, PHGDH, TRNAU1AP, MLC1, MLST8, IL27RA, DTX2, MMP25, FAM20C, INHA, ADAM12, SHISAL2A, MYADML2, DEF8, CDC25A, PGAM2, POLR2I, GPA33, CDCA8, SLC4A3, REX1BD, KCNAB1, PRKRA, TMC8, GBX1, ADAMTS8, DMPK, CENPF, CSNK2A2, STX3, MTCH1, TNNI2, PIMREG, KLHL38, TIE1, BUB1B

Column: 12863_2021_984_MOESM2_ESM.xlsx-D14VSM2-Unnamed_1
Genes (1743): HLTF, BBX, HCLS1, MKNK1, GTF3C5, UBE4B, CTDSP1, CCDC22, SFMBT2, DGKD, SRGAP1, BAZ1A, LDAF1, UTRN, TGM1, TET3, MSS51, COL6A3, TMEM167B, GMPS, GNA15, LCK, TMEM201, TTLL7, CYSLTR2, PDCD1LG2, INPP4B, MYCBPAP, NLRP3, ZNF469, NRTN, BPTF, GAREM2, CCNQ, NRBF2, RNF216, ZNF579, DEPDC1, PVRIG, URGCP, COX19, PTBP3, KDELR1, PCGF2, SORL1, PDZD2, APLN, ZNF688, AAMP, CKAP2, RESF1, GDI2, KCTD2, AGL, PCYOX1, WBP11, ST6GALNAC6, COPS3, CD53, EPHA5, HHIP, GFI1, PITRM1, SKIC2, TPD52L2, CEBPB, SLC39A10, ACADVL, PCID2, LTO1, CDC37, PDCD1, RGSL1, ZNF358, LY86, CCDC110, GPAT4, CFAP54, FGL2, SLC48A1, FN1, TEP1, TMEM71, IRF5, VPS13B, FAM171A2, FLII, UCHL1, PSMD11, SIRT2, GUCY1A2, BIRC3, MTBP, SACK1D, ZNF598, RAC2, NECAB2, TWF2, GRAMD1A, GET3, ARAP2, TAF12, CDC42EP3, PSME4, NFKBIZ, RNF39, HCN2, ERAP1, ITPKB, DENND1C, CHMP1A, ACSL5, POLDIP2, SLC5A6, ELAC2, CDH15, AARSD1, ZNF703, ZNF622, CYP20A1, CD3E, ARL5B, MOB2, KRI1, BRWD3, TRIM14, NPR3, HMOX2, NENF, FBXL4, SGO2, SMAD1, NUSAP1, PHLDA1, PICK1, GLI4, PCDH12, ZNF865, TCF19, DAB2, ZNF462, MYBL1, FBXW7, ARFGAP1, CPSF1, TFEB, PHF19, POLR2I, KCNK13, BRD9, DDR2, RASD1, POR, INIP, ABHD3, F13A1, AGTRAP, PHF5A, ZDHHC9, NTN4, XRCC5, WBP2, ABI3BP, FLNB, B3GALT2, LRRC41, VARS1, EFL1, SFXN5, PLCD3, LIFR, CFI, SNX20, PLCG2, SLC41A2, INPP5E, H1-0, CAMK2B, SERPINF1, HSPH1, GPRIN3, MAPK8IP1, EPDR1, ADORA1, ART1, FAP, TNFSF13B, SLC1A4, GOLGB1, CDCA5, AZIN1, FOXK2, TENT5C, FRMPD4, FRRS1, NOTCH2, STX18, CEL, DHCR24, MECP2, ICOS, IFNAR1, FDX1, PARP14, ITGBL1, EBF1, NCOR2, DPP9, ZXDC, SLC3A2, TREML2, STAT5B, KLHL23, ELOVL5, CAMSAP1, CD47, POGLUT3, DDAH1, LPIN3, CRTC2, RNPEPL1, YJU2B, SCNN1A, LRP3, GPR171, ERBB2, SEC14L1, DNAJA3, PAG1, GDE1, HACD4, STOML2, KLHL31, SEMA3C, EPB41L2, LETM1, SLMAP, KIAA0586, MSANTD4, PHRF1, PDE1A, GPCPD1, E2F2, COMTD1, RNF125, MMP24, TPM4, PEG10, ZFHX4, TMED4, CNNM4, EIF2B5, MED8, PREP, TMEM141, HECTD2, LHFPL2, NT5C3B, C19orf47, EEF2, STAB1, MCOLN1, ACACB, MTG2, DLG1, ANGPT1, SLC35D2, RIPK4, GZMA, MIB1, ACOX1, PIM3, MGST1, ITPRIPL2, TOP2A, CCDC9B, VPS11, PHACTR2, SH2D1A, EIF4E3, SAMD9, LCP2, SLC5A3, ARHGAP4, P2RX7, MAP3K1, LIPG, FAM111B, SELENOW, TTC38, IKZF1, AGT, YIF1A, ADAMTSL1, GADD45A, TES, DIABLO, ASXL2, CAPG, ATP6V1A, CTSF, CDKN1A, AMBRA1, FITM2, C2orf69, HS3ST6, EXOC3, PPP1R35, RRAD, UFD1, COL12A1, GADD45G, TCF25, SIX2, CALD1, SLC11A1, SLC15A3, SLC15A4, PIGY, CHMP6, PGPEP1L, XRCC1, PLBD2, SSBP3, TNFAIP8, ADCY2, EIF3D, UBE4A, SLC22A23, NKG7, EPB41L3, KCNT1, ANGPTL1, TCF4, DZIP1, PTPRD, PPP1R26, ITGB1BP2, MRLN, ST3GAL1, SLC67A1, TFPI2, CSPG5, FKBP5, RTCB, FASTKD4, SOX8, PIGU, RBM17, TNFRSF11A, CABIN1, SELL, PARP6, WDR5, PHB2, DDIT4, VGLL3, CYP39A1, ARHGEF39, BORA, CD163, VGLL4, ECM2, PNPLA2, ACSL1, MSR1, MED15, PLIN5, LRRK2, MAGIX, AKAP12, S100A12, P4HB, KMO, TNFSF14, PEX5, ARFGAP3, TRIM24, HDGFL2, VANGL1, RRM2B, CRYBG1, ROGDI, CDK17, RERGL, IQCE, ZNHIT2, POLL, CLDN1, DUSP26, ST8SIA4, TM9SF2, ASPSCR1, NAPA, CNOT6, IL27RA, FLOT2, RORC, CARNS1, UBQLN1, TMEM161A, ANKRD13B, HEATR5B, ART4, FAM111A, SLA2, PEX16, UTP25, ASPH, ZGPAT, ITGA6, RPUSD4, CLPTM1, ACP2, F5, ACTN1, ARMC12, ZNF420, C4BPA, DMWD, SSRP1, NELFE, NSG1, CHORDC1, LIMA1, PPM1G, SMYD1, SLC9A8, D2HGDH, KCNK3, MYH14, B9D1, ETNPPL, SKA2, FMNL2, BTBD6, CTNNA3, LNPEP, SUPT3H, VCL, CENPA, STK33, CKS1B, CD86, TECPR2, BLTP1, PGK1, HMMR, GJA1, IL17RD, GPR174, TMEM9, PRSS36, RAD54L, TMEM150A, ALDH1A3, CIRBP, MRPL36, DMAP1, FUCA2, GALNT1, RASL10B, KIF21A, HADHA, S100A4, ADAM10, AATF, FYB1, SMG1, HEG1, SMC2, SPAG11B, SMC4, TENM4, PLEKHA6, TPGS1, PPP2R1A, RBKS, ANK1, TWF1, PIK3R5, CEBPD, PLS3, TNFSF15, LMNB1, SELENOI, AGPAT1, ZEB2, ERAP2, NUF2, ZFP30, RAB11FIP5, ARHGAP30, RASSF9, PSMC3, PSMD13, S100A9, ROCK1, JOSD2, ARF5, PSMF1, CIB1, DUSP19, PHIP, DNPEP, SESN3, ITGB2, LRPAP1, KLHL4, DOCK2, BUB1B, SH3D19, FBXO40, NOL3, NRP1, UBE2R2, CCDC107, KIF2A, ZBTB38, PTGER4, ZNF444, MR1, INTS2, NEMF, SPPL2B, JAKMIP1, TMEM263, DDX28, CUEDC1, ANXA1, NSMCE1, DHX16, DHX37, ACSL3, PAPLN, KLF8, NIBAN1, DDB1, SNX21, THSD7A, TSC22D3, FOXM1, ZNF282, PVALB, SRGN, NRIP1, CD3G, KCNAB1, CTF1, DRG2, SLC16A8, PAPPA, TMEM11, PAK4, DPY19L3, PPM1L, TMTC1, MACF1, LRP6, MAP1LC3B, RNF185, STARD4, CCL19, COQ8A, GRWD1, PCDH17, SLC26A11, GALNT15, TRIB1, KLHL5, CENPF, TOM1L2, RC3H1, LIPE, TAFA5, SAR1B, FANCD2, MKRN1, AHI1, ADIPOQ, TBXAS1, NTRK2, ARHGAP45, MTSS2, LRRC47, ZEB1, ADGRG6, TAF6, CD300C, RALGAPA1, AIFM2, CD200R1, RANBP10, RASSF5, TET1, TM4SF18, SACK1G, ZBED1, CD109, TFPI, GNPDA1, BTAF1, ADCY7, CD84, PPFIBP1, STT3A, IL2RA, CALHM5, CIP2A, MS4A7, CST6, MLKL, RRBP1, NOD1, TROAP, DAB2IP, FAM171B, MUSK, PPP2R3A, PRKCZ, FKBP4, IP6K3, DDR1, FGD4, P4HA2, CCDC160, DMAC2, ACOT7, PRPF6, PCDH19, SPON1, CCR5, BEST3, DHRS9, FKBP7, ASNS, ECH1, ZNF683, KLF15, ITPR2, H2AJ, PGS1, TOM1, HYCC1, ST6GAL1, PLD1, GMEB2, FLYWCH1, SIPA1L2, PCSK9, UGP2, FBXW4, LRWD1, PTGES2, POLR3C, NTMT1, FCER1G, PLIN2, ZMAT3, DUS1L, CSNK2A2, AP3S2, HNMT, QTGAL, HIVEP2, PLCB2, PSKH1, BAP1, MAN1A1, CCDC80, PFKFB3, AASS, ULK1, DDX5, ZFYVE16, NCOA7, ARFGEF3, CSF3R, PIMREG, PLK2, SNUPN, HPSE, RXRG, TGM3, CYBB, C3, PTGR1, PSMD3, TIMP4, HIF1A, SMTNL2, COPS8, JMJD1C, SLC16A7, G0S2, EML1, FLI1, RET, KCTD15, FAM199X, TUBG1, ETS1, FRS3, HSPA4L, MCM2, UBTD1, TBC1D32, MYH9, APBB1IP, CLUH, ME1, OSTF1, C1orf174, CDO1, LAPTM5, ATP10D, KIF18A, KIF14, CCR2, PSTPIP1, RMC1, SLC1A3, PLXND1, SUCO, ACTB, DDX54, DBNDD2, IRX3, TTC19, CDKN2C, COMP, PLIN1, KIF20B, RASAL3, TADA2B, HYI, PIEZO1, ARV1, DPCD, TLN2, LAPTM4B, PCDH15, RNF123, ANAPC2, SELENOO, COL8A2, MIIP, SLC37A4, TYMS, IL6ST, CD226, COL6A6, TFEC, MTOR, HYCC2, TMEM145, GABARAP, COG1, CDIPT, RGP1, LTBR, MCM3, BCAT1, P2RY1, GPR55, TYROBP, POPDC3, USP45, NDRG2, ARHGAP36, VRK3, TRIM3, KEAP1, PRF1, PSMD8, OVCA2, PMF1, CD3D, BORCS6, AP1S2, PCOLCE, MYOF, PSMA7, CD22, IGF2R, LRP1, C19orf12, OPCML, ALCAM, RBM47, MBNL2, KAZALD1, ITGAV, ASPM, PINK1, CCNB2, WDR45, DIAPH2, CD48, AOX1, MAX, LRRN3, DEPDC1B, PCYT2, RAB8B, CLASP2, YIPF7, BOP1, CDK5RAP3, HLF, PDCD6, RADIL, NAPEPLD, LAMA4, NPL, HSPA5, MMP25, GTPBP4, PRCP, AP4E1, MAP3K5, MPG, CARM1, DDX20, MDM4, MYOT, LAX1, PPP1R3D, CHLSN, TMEM248, GMFG, TRIM63, NFKBIL1, UBASH3A, PAF1, RGS14, SYMPK, ZBTB35, APC, TGFB2, EIF3F, MAP2K5, TNRC6A, FRYL, TSPAN9, GCNT1, TBL3, MPP1, KIF20A, FSCN2, CENPI, ZNF648, KIAA0513, ZUP1, TBX1, NPM1, RASGRP1, IQGAP2, MGA, PRKAB2, DAPK2, RND3, EIF4EBP1, SORBS3, TMEM205, JADE1, PRKAR2B, SYNE4, KIAA0040, SLCO2B1, CYS1, KLHL38, HK3, CRYL1, PTPRG, LPAR6, NAB1, NCF2, CASQ1, CFAP300, NMT1, GPR146, RIF1, ATP1B4, ORMDL3, ITK, PTAR1, ANLN, PSPH, ALKBH2, OSCP1, VCAN, TIGD5, FRMD4B, VDAC3, MAP1LC3A, ARHGAP42, CLCN5, SQSTM1, SLC4A10, CD8A, GNB4, PGAP1, RHBDD2, B4GALT2, SAP18, PLXNC1, SLC25A28, OMD, THAP4, MEF2C, ALDH1L2, NPTX2, KLHL3, IGSF3, ENPP2, KCTD12, SPATA20, TBC1D17, ABCF3, PHLDB2, DOCK10, OGN, ROCK2, SMPX, CLIC2, DNAJB12, TOMM40, SOAT1, KLHL36, NRP2, PSMC5, PHC3, PPFIBP2, TNF, TRIM55, H6PD, SDC4, SCD, ADIPOR2, BTBD2, PARP8, SLC25A33, PIK3C2A, TTC7A, FER, YPEL3, PLA2G4A, SURF2, SCN4B, ASAH1, TOLLIP, ATR, MAN2A1, KLHL29, MLXIP, ANK2, ELOVL7, RBM22, RASGRP3, HCK, LCP1, PSMD2, KLHL12, XCL1, GNAQ, LPCAT2, CKAP2L, JRK, PDE3A, CEP290, F2RL2, AKT1S1, FUZ, PLCD1, ALAD, CST7, SLC6A20, CHEK2, COL14A1, ITGAL, CLMP, SLC16A6, FOXO1, EIF3L, LAMTOR1, STK25, PLEKHM2, EYA4, MED13, ZNF524, CISH, GIMAP8, ELK4, USP15, IFI30, FILIP1L, PTPRC, NPLOC4, PRKCB, GABARAPL1, WNT9A, FRY, CTSW, SUPT6H, MDFIC, IGFBP3, CHCHD3, GID4, FBN1, SERPINH1, KIF18B, RETSAT, DFFA, ECT2, BYSL, TANC2, CDKL1, EFTUD2, MKNK2, DNAJC5, STRN, ALPK3, PLEK, TLR3, COL8A1, REEP3, IL6R, PHGDH, IRAG2, EEIG2, MAP3K2, RBMS1, DSEL, SACK1H, SKAP2, DEPP1, TRPS1, HOMER3, RAB15, B3GALT4, MRPS18A, PXDC1, PDCD4, ADAMTS9, MXRA5, SPG7, GASK1B, CALCOCO1, SYT12, E2F1, MDN1, PLIN4, THRSP, SYK, MAP1B, CSF1R, FSD1L, RCC1, GLS, CPXM1, ATP6V0B, RXRA, AP2A1, POLR3K, TASOR, AMBN, TRIQK, TLR6, IMP4, ID4, FHIP2B, SNRNP35, STARD13, KRR1, CD244, CHD9, TIAM1, RABGEF1, PDK2, ARHGDIB, RALGPS2, SLC66A1, SLC16A4, IL1RAP, TGFB3, GSTK1, WIPF1, PEAK1, CTXN3, CPQ, MAP2K2, TMUB1, DTD1, WWP2, ARHGAP28, CEP350, KBTBD8, E2F8, GADL1, SYT7, KCTD4, ARL4C, CTSD, HMGN5, NHSL2, MPDZ, FILIP1, HJURP, SPC24, COG2, FANCC, LIMK1, ZNF281, NCKAP1L, SRPK2, KCNC1, MTCH1, GOLIM4, VPS37D, PLXDC2, THEMIS2, DNAL4, EOMES, ITSN2, EIF4H, CASP1, TNFAIP3, MTMR14, SMARCAD1, YIPF3, ZDBF2, GRB10, ABCF2, EMD, PDAP1, TBC1D8B, CENPE, CCT7, E2F7, MRPS2, SYNJ2BP, LRRC38, PKM, DRG1, RIC8B, RFNG, DIPK1B, SLC35G2, ZC3H18, EIF4B, ZNF784, PACS2, FGFR1OP2, RPL3L, TNC, GLRX3, MTFR2, SLC25A24, GCGR, PALLD, KLRK1, ADD3, NOX4, PDGFRA, RAP1GAP2, PCIF1, TCTA, VAV1, VIPAS39, SLC7A8, TMPO, EXTL1, CHAC1, TMEM123, RAD23A, IKZF3, SEMA5A, PTPN6, CALM3, SAMD3, HDAC9, MYO9A, ESPL1, ICAM1, CDH11, MS4A2, ADAMTS1, GFUS, PES1, NRXN1, RAB11B, GK5, IL21R, POSTN, CASP8, YES1, STXBP2, SLC4A3, CEP170B, TICAM2, OCRL, CD38, XIRP2, LSP1, RNH1, NAP1L4, EEF1AKMT1, WDR55, KNTC1, RFC2, LRRC17, KLHL22, ASPN, KIF11, COL1A2, CD37, LTAP1, HOMER1, MAGI1, SLC25A45, RP9, GTF2IRD1, FCHO2, TLR4, SLC35F6, ZGRF1, KAT14, SGTA, NUFIP2, ZC3HC1, CRAT, MVD, LRATD2, SH3BGRL, GRTP1, ADAM12, CPT1B, SECISBP2, PSAT1, UHRF1, TMEM240, C4A, BMPR1A, EIF2B4, SF3B2, GINM1, FAM124B, TBC1D10C, APLNR, TMOD3, DEFB1, EFCAB14, ARG2, PLOD2, RASSF2, KLHL28, FBXO32, POP7, SCRN2, ITGB8, LDHA, ZSCAN25, RRS1, ALKBH4, FAT4, PRMT7, GLI3, PCDH9, PSMA6, SPIN3, ACR, PSMB1, IL10RA, FOXK1, SLA, MLST8, CREB5, GFM2, TTC23, LLGL2, PI15, SLC4A4, KCMF1, P2RY12, RGS2, GNA11, LUM, DDX41, CTSS, EDF1, ARL14EP, TMEM86A, TLR2, RETREG1, FAM13B, REEP6, KCNAB2, BBS5, GPAA1, GSE1, ATP8B4, SRP68, SPIDR, OPHN1, DNAJB4, SNX18, SNX29, CHP1, ETV1, DMXL1, DOCK8, GGA2, CCDC88A, ABHD4, GUCY1A1, ASF1B, WAS, SYNPO, ATG9A, HSD17B12, PIK3CD, CYTH4, CACNA2D1, TSSC4, DUSP10, ST8SIA2, ALDH3A1, OSBPL2, TIPE2, PRKD3, HADHB, PGBD5, COQ9, HDAC8, ZNF106, GYG2, SEL1L3, MANEAL, CYYR1, HECW2, FAT1, GZMB, PRRT4, FKBP14, COL11A1, DCBLD2, C5AR1, PTPN7, LY9, SPRED1, MRC1, ABCC5, NTMT2, GRHPR, SGMS2, ITGB3, RAB22A, SPSB3, KCP, ARMC6, SNX10, BIN2, GTPBP2, PTGES3L, ZNF787, PKNOX2, NUDCD3, SMIM14, CCNB3, TANGO2, MAPRE3, CCSAP, SFRP2, CAMK2D, HACL2, TRNAU1AP, KMT2A, PIK3CG, RBM24, TREX1, WDTC1, PCLAF, UBASH3B, ENPP1, KCNH2, NCAPG, DOCK11, SH2D2A, EGF, IQGAP1, ZNF148, ARHGAP15, DIAPH3, SRPX, PSMB3, N4BP2, MYCBP2, USE1, SRSF10, TTC14, RP2, PROS1, ZAP70, MAP4K1, DAGLB, MRPS18B, UBE2M, VWA5A, CD52, VASH1, PWWP3B, CLIC5, CKS2, RASGRF2, PSMC1, DENND2B, MAFF, SPC25, SMIM3, SNX7, UBL7, NCF4, AURKAIP1, KLF11, FAHD1, ARL8B, FIGN, DMXL2, TRPC6, PRR11, DEF8, AFF4, RAB12, BAHCC1, PLEKHA2, BAG5, KIF15, CLPP, STON2, MT2A, RUNX3, LENG1, FASTKD3, TTC9, UBE3B, PPIP5K2, ZNF496, NSFL1C, EMC3, SMARCC2, PIGQ, EYA1, FGD3, ADGRE1, USP4, CCR1, FRMD6, KAT8, EPHX1, TTF2, SIM1, SGCA, LRRCC1, BNIP3, INPP5D, CTSO, ALDH1A1, THOC5, JAML, TBCD, RAB2A, PHF6, DDRGK1, MMP16, GPNMB, SLAMF7, CAP1, PKIA, REX1BD, ALDH1A2, CENPC, APAF1, PIK3AP1, ETFDH, CARD11, GINS2, MIGA2, PLEKHF1, ATAD2, SAMSN1, CYP1B1, TOR1A, PHF1, TENM1, COL5A1, MED30, RPP21, FZD9, IGSF9B, MED9, APOE, CCNB1, HMCN1, PLCB1, NLRC5, ZFP57, LGR4, GPR27, SKP2, KIFC1, CCDC71L, PRICKLE3, WASHC1, HAGH, ESRRG, CYP4V2, COL1A1, FBXL17, EIF2B2, FGF2, RNF166, SGO1, SYNGR1, CSF3, DDX49, POLR1G, TTC12, TMEM132A, NDC80, SHISAL2A, XAB2, FN3K, VPS16, CDK18, SH2B1, CNN1, LYST, STK10, SLC39A8, NANS, PPP1R12A, NF1, SYNE2, REXO4, POLE, MLLT1, RGL1, DCLRE1A, LETMD1, TUBGCP2, ETFB, PTPN22, DNLZ, RILPL1, SART1, CENPT, KYNU, AMIGO2, RASA1, FAM114A1, LAMB3, ADAMTS6, SLC35A5, KERA, REL, IL33, ITGA4, USH1C, FAM3A, SLC7A2, PRDM5, ACTC1, TBX21, ITGB6, AACS, TET2, CDADC1, ADCY9, PSMC4, IKBKE, CDC25A, PPM1J, PSMC2, HS1BP3, SMG9, EHD4, ULK2, CDIP1, CCDC142, F2R, CNIH1, WIPI2, RMI2, DCTN2, TRIM56, KCNC4, BAG6, JAK2, TGFBRAP1, ANGPT2, RABL6, VCAM1, GPS1, ATP8A1, CEP85L, PCDH18, AKAP9, COMMD9, APEH, CDCA8, CPLX1, IKZF2, MARCKS, HDAC11, ARRDC2, KLC4, GLIPR1, DGKH, PTPRJ, RXFP2, MIPEP, MYBL2, THOP1, OTULINL, DDX11, NFAT5, DLGAP5, TMEM53, SPIRE2, IGF1, CRTAC1, MCM10, NFE2L1, ZBTB7B, SEC24D, GET4, ST8SIA1, GMFB, BRPF3, SLC8A1, SLC35D1, CTSC, NATD1, TENT5A, MMP27, PANX2, CYSLTR1, HGS, UVRAG, AFF1, SHROOM4, ABCA6, SLC41A3, PSEN2, MRPL10, TIA1, XPO5, NAV3, TLR8, CA3, TMEM52, MARK4, ECHS1, ESRRA, NIN, ASB8, AKT2, TUBGCP6, UBXN6, APBB2, JAK3, CCRL2, SLC43A2, IDH2, SLC25A26, GNG2, TRAT1, GIMAP7, PPP3CA, PDGFD, LRRC75A, CENPB, DHRS4, VAPB, FAM131C, SLC25A29, CD2AP, PREX2, CCDC186, MTSS1, SLC25A34, NARS2, STIL, ZC3H12C, RAB27A, CSF2RB, LMOD1, TTK, TSC2, RAPGEF2, FLRT2, LXN, SRARP, CPT2, VARS2, ZBTB1, ZNF641, DGKQ, TUBG2, RHOH, CYP1A1, NAV2, TTBK2, GNLY, CEP170, NCLN, RASSF10, FBXW5, BAIAP2, NKAIN1, KIF1C, MAD1L1, STK17B, NPRL3, FAM219A, CD8B, GGA1, IL2RB, KBTBD12, GID8, NMRAL1, ITGA1, CYTIP, FDFT1, CCN2, EDDM3B, TMBIM1, THY1, GLUL, UBAC1, BDP1, TACC2

Column: 12863_2021_984_MOESM2_ESM.xlsx-M1VSM2-Unnamed_1
Genes (109): PIK3CD, CYP20A1, FGFRL1, FAM78A, SMG1, GPNMB, CSF2RB, DMWD, AFF4, NELL2, KMT2A, GADD45G, ST3GAL3, C21orf91, ESRRG, SAMD9, MSR1, ST8SIA4, MON1A, SYN1, PRKAG2, EIF4EBP1, HOXC10, CHD9, NT5M, CITED1, CDH15, CYBB, MRC1, DENND2B, SAT1, ERAP1, PLA2G4A, MGA, ZNF197, ITSN2, DTX3L, IQGAP2, MTUS2, DDR2, PDCD1LG2, HSPA4L, FYB1, PTPRC, FOXO6, MRE11, NDUFA10, MDN1, LCP2, SLC41A1, MDH2, CTIF, CFI, CENPC, MDM4, LIFR, KCNC4, CPLX1, PHIP, IFIH1, PHC3, BDP1, RESF1, ITGA1, VCAM1, CEP290, ANKRD9, CISH, IRX5, PLXNC1, TNFSF10, ROCK2, ABCA1, ATP8A1, RXRA, PITX3, NIN, ZNF354A, BCKDK, FZD7, TBC1D10B, ERAP2, ASPNAT, NEMF, GNB4, RNF213, PTAR1, PTPRJ, EIF2AK2, POSTN, PPP1R9A, HSF4, DMXL1, INHA, RIF1, SLC16A7, HR, IGSF9B, KIF20B, C18orf54, FAM111B, DGKH, FER, PIK3C2A, CCDC186, SMTNL2, ACOT4, KCTD12, TTC14
